Paper: PMC8716155
Gene lists read by software from the paper's tables and supplementary files (Rummagene). Names were converted to human gene symbols, whatever the organism studied; row order is not kept.

Column: main.nxml--Symbols; main.nxml--Parameter
Caption: the fit of model to the data. Estimated values of parameters are shown in **Table 3**  Explanation of the parameters given in model (1)GG1G2G3G8G4G5G11G10G9G7G6
Genes (7): BAG6 C6orf47 CLIC1 GPANK1 MSH5 PRB3 WHR1
